Paper: PMC7463357 (part 2 of 2)
Gene lists read by software from the paper's tables and supplementary files (Rummagene). Names were converted to human gene symbols, whatever the organism studied; row order is not kept.

Column: MOL2-14-2203-s011.xlsx-goterm_gene-Unnamed_7
Genes (28): AP3D1 CLEC4M CTSH CTSL HLA-A HLA-B HLA-C HLA-DMA HLA-DMB HLA-DOA HLA-DOB HLA-DPA1 HLA-DPB1 HLA-DQA1 HLA-DQA2 HLA-DQB1 HLA-DQB2 HLA-DRA HLA-DRB1 HLA-DRB3 HLA-E RAB27A RAB32 RAB3B RAB3C RAB4A RAB8B RELB

Column: MOL2-14-2203-s011.xlsx-goterm_gene-Unnamed_8
Genes (145): ACHE ADRA1B ALKBH3 ANXA7 APPL2 AR AREG BCL2L1 BIN1 BLZF1 BOK BOP1 BRCA2 BST2 CBFA2T3 CD160 CD81 CDC16 CDC25A CDK5R1 CDK7 CDV3 CENPF CHRM1 CHRM3 CITED1 CITED2 CKLF CKS2 CLK1 CREG1 CRIP1 CSGALNACT1 CSPG4 CTNNB1 CUL1 CYP1A1 DCTN2 DDX41 DKC1 DUSP22 E2F8 E4F1 EDNRA EHF ELF5 ELN EMP1 ENPEP EPO EPS15 EPS8 ERBB2 ERCC2 FGF1 FSCN1 FURIN GAS6 GFI1B GMNC GNAI2 GRPR HDGF HDGFL3 HGF HLCS ID4 IFI16 IL12B IL18 IL2RA IL9R ILK IRS2 KAT2A KHDRBS1 KRT16 LARP1 LIPA LIPG MAP3K11 MAP4K1 MAS1 MCM10 MCM7 MIA MIF MRM2 MT3 MXD1 MYC NAA60 NAB2 NBN OGFOD1 OSM PAK1IP1 PAX1 PCNA PDAP1 PELO PEMT PES1 POC1B POLA1 PPP1R8 PRDX1 PRG4 PYY RAF1 RAPGEF3 RASGRP4 REG1B SACK1B SDCBP2 SERPINF1 SETMAR SIX1 SKI SKP2 SMAD4 SRC TACC1 TACC2 TACSTD2 TCF19 TFDP1 TGFB2 TGFBI TNFRSF17 TNFSF13B TP53 TP63 TRIM27 TSPAN1 TXNRD1 UBE2V2 UBR5 UCHL1 UHRF1 USP28 XRCC5 YAP1 ZMYND11 ZPR1

Column: MOL2-14-2203-s011.xlsx-goterm_gene-Unnamed_9
Genes (32): ALKBH7 BAK1 BAX BCL2L11 CAPN3 CASP2 CASP5 CCN1 CRYAB DNASE1L3 FASLG FGF4 FZD5 GSDMD HAND2 IL1A IL1B JAG2 KIT KITLG LEF1 LRP5 NKX2-5 NOTCH1 NTRK1 P2RX7 PKM PPP2R1B PRKDC SCRIB SPI1 TP53

Column: MOL2-14-2203-s011.xlsx-goterm_gene-Unnamed_10
Genes (290): ACADVL ACO1 ACO2 ACOX1 ACSM1 ADGRF5 ADIPOQ ADPGK ADRB3 AGL AK2 AK9 AKT1 AKT2 ALDH5A1 ALDOA ALDOB ALDOC AQP7 ASIP ATP5F1B ATP5F1C ATP5F1D ATP5IF1 AVP AVPR1A BAX BLOC1S1 BPGM CALM1 CALM2 CALM3 CAT CEBPA CHCHD10 CHCHD5 COA6 COQ9 COX10 COX15 COX17 COX19 COX20 COX4I1 COX4I2 COX5A COX5B COX6A1 COX6A2 COX6B1 COX6C COX7A1 COX7A2L COX7B COX7C COX8A COX8C COXFA4 CPS1 CROT CS CYB561 CYB5R4 CYC1 CYCS CYP1A2 DHTKD1 DLAT DLD DLST ENO1 ENO2 ENO3 ENO4 ENPP1 EPM2A ETFA ETFB ETFDH FASTKD1 FASTKD2 FASTKD3 FASTKD4 FASTKD5 FDXR FECH FH FXN G6PC1 GAA GALK1 GAPDH GAPDHS GBE1 GCGR GCK GFPT1 GFPT2 GIPR GNAS GNMT GNPDA1 GPD1 GPI GSK3A GSK3B GYG1 GYG2 GYS1 GYS2 HK1 HK2 HK3 HKDC1 IDH1 IDH2 IDH3A IDH3B IDH3G IL6ST IMMP2L KL LDHA LEP LEPR MC4R MCHR1 MDH1 MDH1B MDH2 ME3 MECP2 MRAP2 MSH2 MT3 MTFR1 MTFR1L MTFR2 MTOR MYBBP1A MYC NDUFA1 NDUFA10 NDUFA11 NDUFA12 NDUFA13 NDUFA2 NDUFA3 NDUFA5 NDUFA6 NDUFA7 NDUFA8 NDUFA9 NDUFAB1 NDUFAF1 NDUFAF2 NDUFB1 NDUFB10 NDUFB11 NDUFB2 NDUFB3 NDUFB4 NDUFB5 NDUFB6 NDUFB7 NDUFB8 NDUFB9 NDUFC1 NDUFC2 NDUFC2-KCTD14 NDUFS1 NDUFS2 NDUFS3 NDUFS4 NDUFS5 NDUFS6 NDUFS7 NDUFS8 NDUFV1 NDUFV2 NDUFV3 NFATC4 NHLRC1 NIPSNAP2 NNT NR1D1 NR4A3 NRF1 OGDH OGDHL OXA1L PANK2 PCDH12 PDHA1 PDHA2 PDHB PDX1 PER2 PFKFB1 PFKFB2 PFKFB3 PFKFB4 PFKL PFKM PFKP PGAM1 PGAM2 PGAM4 PGK1 PGK2 PGM1 PGM2 PGM5 PHKA1 PHKA2 PHKB PHKG1 PHKG2 PID1 PINK1 PKLR PKM PMPCB POLG2 POMC PPARD PPARGC1A PPP1CA PPP1CB PPP1CC PPP1R1A PPP1R2 PPP1R2B PPP1R3A PPP1R3B PPP1R3C PPP1R3D PPP1R3E PRKAG2 PRKAG3 PRLH PYGB PYGL PYGM RPS27A RUNX1T1 SCO1 SCO2 SDHA SDHAF2 SDHB SDHC SDHD SIRT3 SLC1A3 SLC25A12 SLC25A13 SLC25A14 SLC25A25 SLC25A27 SLC25A3 SLC25A4 SNCA STBD1 STK40 SUCLA2 SUCLG1 SUCLG2 SURF1 TEFM THTPA TPI1 UBA52 UBB UBC UCN UGP2 UQCC3 UQCR10 UQCR11 UQCRB UQCRC1 UQCRC2 UQCRFS1 UQCRH UQCRHL UQCRQ VGF WDR93 XYLB

Column: MOL2-14-2203-s011.xlsx-goterm_gene-Unnamed_11
Genes (38): AGER ALX1 AXIN2 BAMBI BCL9L BMP2 BMP4 COL1A1 CRB2 CTNNB1 DAB2 EPB41L5 EZH2 GCNT2 GLIPR2 HDAC2 LEF1 MTOR NOTCH1 OLFM1 RGCC SDCBP SERPINB3 SMAD2 SMAD3 SMAD4 SNAI1 TCF7L2 TGFB1 TGFB1I1 TGFB2 TGFB3 TGFBR1 TGFBR2 TIAM1 TWIST1 WWTR1 ZNF703

Column: MOL2-14-2203-s011.xlsx-goterm_gene-Unnamed_13
Genes (38): ATF5 AURKA BRCA1 CCNF CDK5RAP2 CEP76 CEP85 CHEK1 CHMP1A CHMP1B CHMP2A CHMP2B CHMP3 CHMP4B CHMP4C CHMP5 CHORDC1 CPAP GEN1 KIF11 NEK2 NPM1 NUBP1 PDCD6IP PKHD1 PLK2 PLK4 RAB6C RANBP1 RBM14 ROCK2 SAXO6 SPICE1 TMEM67 TRIM37 VPS4B XPO1 XRCC3

Column: MOL2-14-2203-s011.xlsx-goterm_gene-Unnamed_14
Genes (8): CDC34 EPHA2 FASLG MEIS2 MYC OPRM1 SOX2 TBC1D7

Column: MOL2-14-2203-s011.xlsx-goterm_gene-Unnamed_15
Genes (12): ACOD1 C3 C3AR1 CCR4 FOXJ1 FOXP3 HAVCR2 ICOS LGALS9 LYN TGFB1 TNFAIP3

Column: MOL2-14-2203-s011.xlsx-goterm_gene-Unnamed_16
Genes (1462): AAMDC AARS1 AATF ABL1 ABR ACAA2 ACER2 ACIN1 ACKR3 ACSL5 ACTC1 ACTN1 ACTN2 ACTN3 ACTN4 ACVR1 ACVR1C ADA ADAM17 ADAM8 ADAMTS20 ADAMTSL4 ADAR ADCY10 ADCYAP1 ADCYAP1R1 ADIPOQ ADM ADNP ADNP2 ADORA1 ADRB2 AGAP2 AGER AGR2 AGT AGTR2 AHI1 AIF1 AIFM1 AIFM2 AIMP2 AIPL1 AKAP13 AKR1C3 AKT1 AKT1S1 AKT2 ALB ALDH1A2 ALDH1A3 ALK ALKBH1 ALOX12 ALX3 ALX4 AMBRA1 AMIGO2 ANGPT1 ANGPT4 ANGPTL4 ANKRD1 ANKRD13C ANKRD2 ANO6 ANP32B ANXA1 ANXA4 ANXA5 APAF1 APBB1 APBB2 APC APH1A APH1B API5 APIP APOE APOH AQP1 AR ARAF AREL1 ARF4 ARHGAP10 ARHGAP4 ARHGDIA ARHGEF11 ARHGEF12 ARHGEF16 ARHGEF17 ARHGEF18 ARHGEF2 ARHGEF3 ARHGEF4 ARHGEF6 ARHGEF7 ARHGEF9 ARL6IP1 ARL6IP5 ARNT2 ARRB1 ARRB2 ASCL1 ASIC2 ASNS ATAD3A ATF2 ATF3 ATF4 ATF5 ATG5 ATG7 ATM ATOH1 ATP5IF1 AURKA AURKB AVEN AVP AXIN2 AXL AZU1 B4GALT1 BAD BAG1 BAG3 BAG4 BAG5 BAG6 BAK1 BARD1 BARHL1 BAX BBC3 BCAP31 BCAR1 BCL10 BCL11B BCL2 BCL2A1 BCL2L1 BCL2L10 BCL2L11 BCL2L12 BCL2L13 BCL2L14 BCL2L2 BCL3 BCL6 BCLAF1 BDKRB2 BDNF BECN1 BEX2 BEX3 BFAR BID BIK BIN1 BIRC2 BIRC3 BIRC5 BIRC6 BIRC7 BLK BMF BMP1 BMP10 BMP15 BMP2 BMP3 BMP4 BMP5 BMP6 BMP7 BMP8A BMP8B BMPR1B BNIP1 BNIP2 BNIP3 BNIP3L BOK BRAF BRCA1 BRMS1 BTBD10 BTC BTG1 BTG2 BTK C1QBP C5AR1 C8orf44-SGK3 CABIN1 CACNA1A CALR CAMK1D CAMK2A CAMK2D CAPN10 CAPN3 CARD10 CARD11 CARD14 CARD16 CARD18 CARD6 CARD8 CARD9 CASP1 CASP10 CASP12 CASP2 CASP3 CASP4 CASP5 CASP6 CASP7 CASP8 CASP8AP2 CASP9 CAST CAT CAV1 CBL CBX4 CCAR2 CCK CCL19 CCL2 CCL21 CCL3 CCL5 CCN1 CCN2 CCN4 CCN5 CCN6 CCR2 CCR7 CD248 CD27 CD274 CD34 CD38 CD3E CD3G CD40 CD40LG CD44 CD59 CD74 CDC34 CDC42 CDK1 CDK19 CDK4 CDK5 CDK5R1 CDKN1A CDKN1B CDKN2A CDKN2D CEACAM5 CEBPB CERKL CFDP1 CFL1 CFLAR CHD8 CHEK2 CHGA CHL1 CHM CHMP2A CHMP4A CHMP4B CHST11 CIAPIN1 CIB1 CIDEA CIDEB CIDEC CITED1 CITED2 CLCF1 CLDN7 CLEC5A CLIP3 CLN3 CLN8 CLU CNR1 CNTF CNTFR COA8 COL18A1 COL2A1 COL4A3 COMP CORO1A CPEB4 CRADD CREB1 CREB3 CREB3L1 CREBBP CRH CRIPTO CRLF1 CRYAA CRYAB CRYBA1 CSF1R CSF2 CSF3 CSNK2A1 CSRNP3 CTH CTLA4 CTNNA1 CTNNB1 CTNNBL1 CTSB CTSC CTSH CTTN CX3CL1 CX3CR1 CXCL12 CXCR3 CXCR4 CYCS CYLD CYP1B1 CYSLTR2 DAB2 DAB2IP DAD1 DAP DAPK1 DAPK2 DAPK3 DAXX DBH DCC DCPS DCUN1D3 DDAH2 DDB1 DDIT3 DDIT4 DDX20 DDX3X DEDD DEDD2 DELE1 DEPTOR DFFA DHCR24 DHODH DHRS2 DIABLO DIP2A DLC1 DLG5 DLL1 DLX1 DNAJA1 DNAJA3 DNAJB6 DNAJC3 DNAJC5 DNM1L DNM2 DNMT3A DOCK8 DPEP1 DRAXIN DUS2 DUSP1 DUSP6 DYNAP DYNLL1 DYNLL2 E2F1 ECSCR ECT2 EDN1 EDNRA EDNRB EEF1A2 EEF1D EEF1E1 EEF2K EGFR EGLN2 EGLN3 EGR1 EGR3 EIF2AK2 EIF2AK3 EIF2S1 ELK1 ELL3 EN1 EN2 ENDOG EP300 EPCAM EPHA7 EPHB1 EPO EPOR ERBB3 ERBB4 ERCC3 ERCC5 ERP29 ESR1 ESR2 ETS1 EYA1 F2R F3 FABP1 FADD FAF1 FAIM FAIM2 FAM162A FAP FAS FASLG FBH1 FBXO10 FBXW7 FCER1G FCMR FEM1B FFAR4 FGA FGB FGD1 FGD2 FGD3 FGD4 FGF10 FGF2 FGF21 FGF4 FGF8 FGFR1 FGFR2 FGG FHL2 FIGNL1 FIS1 FKBP8 FLCN FLNA FLT3 FLT3LG FLT4 FMN2 FN1 FNIP1 FOSL1 FOXB1 FOXC1 FOXC2 FOXE3 FOXL2 FOXO1 FOXO3 FOXP1 FRS2 FRZB FXN FYN FZD3 G0S2 G6PD GABRA5 GABRB2 GABRB3 GADD45A GADD45B GADD45G GAL GAS1 GAS6 GATA1 GATA3 GATA6 GCG GCLC GCLM GDF1 GDF10 GDF11 GDF15 GDF2 GDF3 GDF5 GDF6 GDF7 GDF9 GDNF GFRAL GHRL GIMAP8 GLI2 GLI3 GLO1 GLS2 GNRH1 GOLPH3 GPAM GPER1 GPI GPLD1 GPR37 GPR37L1 GPR75 GPRASP3 GPX1 GREM1 GRID2 GRIK2 GRIK5 GRIN1 GRIN2A GRINA GRK5 GRM4 GSDME GSK3A GSK3B GSN GSTP1 GZMA GZMB HAND2 HAX1 HBA1 HBA2 HBB HCAR2 HCK HCLS1 HDAC1 HDAC2 HDAC3 HDAC4 HDAC6 HDAC7 HEBP2 HERPUD1 HEY2 HGF HIF1A HIGD1A HIGD2A HIP1 HIPK2 HIPK3 HMGA2 HMGB1 HMGB2 HMGCR HMGN5 HMOX1 HNF1B HNRNPK HOXA5 HP HPN HRAS HRG HRK HS1BP3 HSH2D HSP90AB1 HSP90B1 HSPA1A HSPA1B HSPA5 HSPA9 HSPB1 HSPD1 HSPE1 HSPH1 HTATIP2 HTR2B HTRA2 HTT HYAL2 HYOU1 ICAM1 ID1 ID3 IDO1 IER3 IER3IP1 IFI27 IFI6 IFIT2 IFIT3 IFNB1 IFNG IFT57 IGBP1 IGF1 IGF1R IGF2R IGFBP3 IHH IKBKB IKBKG IKZF3 IL10 IL11 IL12A IL12B IL13 IL17A IL19 IL1A IL1B IL2 IL20RA IL2RB IL31RA IL4 IL6 IL6ST IL7 ILK IMPACT INCA1 ING1 ING2 ING3 ING4 ING5 INHA INHBA INHBB INHBC INHBE INPP5D INS INSL3 INSL6 IP6K2 IRAK1 IRF5 IRF7 IRS2 ISL1 ITCH ITGA1 ITGA5 ITGA6 ITGAV ITGB1 ITGB3BP ITM2C ITPKB ITSN1 IVNS1ABP JAK2 JAK3 JMY JUN JUNB JUND KALRN KANK2 KATNB1 KCNB1 KCNJ1 KCNK2 KCNMA1 KDM1A KDM2B KDR KIF14 KIFAP3 KIT KITLG KLF11 KLF4 KLHL20 KLRC4-KLRK1 KLRK1 KNG1 KRAS KRIT1 KRT18 LAMP3 LAMTOR5 LATS1 LATS2 LCK LCMT1 LDHA LEF1 LEFTY1 LEFTY2 LEP LGALS1 LGALS13 LGALS14 LGALS16 LGALS3 LGALS9 LGMN LHX3 LHX4 LIFR LIG4 LILRB1 LIMS2 LMNA LPAR1 LRP1 LRP5 LRP6 LRRK2 LTA LTBR LTF LTK LYN LZTS2 MAD2L1 MADD MAEA MAEL MAGEA3 MAGED1 MAL MALT1 MAP2K4 MAP2K5 MAP2K6 MAP2K7 MAP3K10 MAP3K11 MAP3K12 MAP3K20 MAP3K5 MAP3K9 MAP4K4 MAPK7 MAPK8 MAPK8IP1 MAPK9 MARK4 MCF2 MCF2L MCL1 MDK MDM2 MDM4 MECOM MECP2 MED1 MEF2C MEIS3 MELK MERTK MET MFF MGMT MICAL1 MIEN1 MIF MITF MLLT11 MMP3 MMP9 MNAT1 MNDA MNT MOAP1 MPO MPV17L MPZ MRE11 MRTFA MSH2 MSTN MSX1 MSX2 MT3 MTCH1 MTCH2 MTDH MTNR1B MTOR MUC1 MUL1 MYBBP1A MYC MYCN MYD88 MYDGF MYO18A MYOCD NAA15 NAA16 NAA35 NAA38 NACA NACC2 NAE1 NAIP NANOS3 NAT8 NCK1 NCK2 NCKAP1L NCOA1 NCSTN NDNF NDRG1 NDUFA13 NDUFS3 NEFL NES NET1 NEURL1 NEUROD1 NF1 NFATC4 NFE2L2 NFKB1 NFKBIA NFKBID NGEF NGF NGFR NHERF1 NIBAN2 NKX2-5 NKX2-6 NKX3-1 NKX3-2 NLE1 NLRC4 NLRP1 NLRP12 NLRP2 NLRP2B NLRP3 NME1 NME2 NME3 NME4 NME5 NME8 NMT1 NOA1 NOC2L NOD1 NOD2 NODAL NOG NOL3 NONO NOS1 NOS1AP NOS3 NOTCH1 NOTCH2 NOX1 NOX4 NPAS2 NPC1 NPM1 NPY5R NQO1 NR1H4 NR2E1 NR4A2 NR4A3 NRBP2 NRG1 NRP1 NSMAF NSMF NTF3 NTF4 NTRK1 NTRK2 NTRK3 NTSR1 NUAK2 NUCLEOLIN NUP62 NUPR1 OBSCN OGG1 OGT OLFM4 OPA1 OSGIN1 OSM OSR1 OXR1 P2RX1 P2RX7 P4HB PA2G4 PACRG PAFAH2 PAK2 PAK3 PAK5 PALB2 PARK7 PARL PARP16 PAWR PAX2 PAX4 PAX7 PAX8 PCGF2 PCID2 PCP4 PCSK9 PDCD1 PDCD10 PDCD2 PDCD4 PDCD5 PDCD6 PDE3A PDGFRB PDIA2 PDIA3 PDK4 PDPK1 PDX1 PEA15 PELI3 PERP PF4 PGAP2 PHB1 PHB2 PHIP PHLDA1 PHLDA3 PHLPP1 PIAS4 PICALM PIDD1 PIH1D1 PIK3CA PIK3CG PIK3R1 PIM1 PIM2 PIM3 PIN1 PINK1 PIP PKHD1 PLA2G4A PLA2G6 PLAC8 PLAGL2 PLAUR PLCG2 PLEKHF1 PLEKHG2 PLEKHG5 PLK1 PLK2 PLK3 PM20D1 PMAIP1 PML PNMA1 PNMA2 PNMA3 PNMA5 POR POU3F3 POU3F4 POU4F1 PPARA PPARD PPARG PPARGC1A PPID PPIF PPM1F PPP1CA PPP1R13B PPP1R15A PPP2R1A PPP2R1B PPP3CC PPP3R1 PPP5C PPT1 PRAME PRAMEF1 PRAMEF10 PRAMEF11 PRAMEF12 PRAMEF15 PRAMEF17 PRAMEF19 PRAMEF2 PRAMEF20 PRAMEF22 PRAMEF25 PRAMEF4 PRAMEF5 PRAMEF6 PRAMEF7 PRAMEF8 PRAMEF9 PRDX2 PRDX3 PRDX5 PRELID1 PRKAA1 PRKAA2 PRKCA PRKCD PRKCG PRKCH PRKCI PRKCQ PRKCZ PRKD1 PRKDC PRKN PRKRA PRLR PRMT2 PRNP PROC PRODH PROK2 PROKR1 PROP1 PSAP PSEN1 PSEN2 PSENEN PSMC1 PSMC5 PSMD10 PSME3 PSMG2 PTEN PTGFR PTGIS PTGS2 PTH PTK2 PTK2B PTN PTPA PTPN1 PTPN2 PTPN5 PTPRZ1 PTRH2 PTTG1IP PXT1 PYCARD PYCR1 PYDC1 RABGGTA RABGGTB RAC1 RACK1 RAD18 RAD9A RAF1 RAG1 RAMP2 RAPGEF2 RAPGEF3 RAPSN RARA RARB RARG RASA1 RASGRF2 RASSF2 RB1CC1 RBCK1 RBM10 RBM25 RBM5 REL RELA RELT REST RET RETREG1 RFFL RGCC RGN RHBDD1 RHOB RILPL1 RIPK1 RIPK2 RIPK3 RNF34 RNPS1 ROBO1 ROBO4 ROCK1 RORC RPS27A RPS27L RPS3 RPS3A RPS6 RPS6KA1 RPS6KA2 RPS6KA3 RPS6KB1 RRAGA RRAS2 RRM2B RRN3 RSL1D1 RTN4 RXFP2 RXRA S100A8 S100A9 S100B SAP18 SAP30BP SARM1 SAV1 SCG2 SCIN SCRIB SCRT2 SCX SDF2L1 SDIM1 SELENOS SEMA4D SEMA5A SENP1 SERBP1 SERINC3 SERPINB13 SERPINB2 SERPINB9 SERPINE1 SERPINF1 SET SETX SFN SFPQ SFRP1 SFRP2 SFRP4 SGK1 SGK2 SGK3 SH3RF1 SHH SHQ1 SIAH1 SIAH2 SIGMAR1 SIK1 SIN3A SIRT1 SIRT2 SIRT4 SIRT5 SIVA1 SIX1 SIX4 SKI SKIL SKP2 SLC11A2 SLC25A24 SLC25A4 SLC25A5 SLC35F6 SLC39A10 SLC40A1 SLC46A2 SLC9A1 SLIT2 SLK SMAD3 SMAD4 SMAD6 SMO SMPD1 SNAI1 SNAI2 SNCA SNCB SOCS2 SOCS3 SOD1 SOD2 SON SORL1 SORT1 SOS1 SOS2 SOX10 SOX11 SOX2 SOX4 SOX7 SOX8 SOX9 SP100 SPDEF SPHK1 SPHK2 SPRY2 SQSTM1 SRA1 SRC SRGAP2 SRPK2 SRPX SRSF6 ST6GAL1 STAMBP STAR STAT1 STAT3 STAT5B STEAP3 STIL STK17A STK17B STK26 STK3 STK4 STK40 STRADB STX4 STXBP1 SUDS3 SUPV3L1 SYCE3 SYCP2 SYNGAP1 SYVN1 TAF9 TAF9B TAX1BP1 TBK1 TBX1 TBX3 TBX5 TCF7 TCF7L2 TCP1 TEK TERF1 TERT TEX11 TFAP2A TFAP2B TFAP2D TFAP4 TFDP1 TFPT TGFB1 TGFB2 TGFB3 TGFBR1 TGM2 THBS1 THOC6 THRA TIA1 TIAM1 TIAM2 TIGAR TIMP1 TIMP3 TLE1 TLE5 TLR3 TMBIM1 TMBIM4 TMBIM6 TMC8 TMEM102 TMEM109 TMEM161A TMEM219 TMEM259 TMF1 TNF TNFAIP3 TNFAIP8 TNFRSF10A TNFRSF10B TNFRSF10C TNFRSF10D TNFRSF11A TNFRSF11B TNFRSF12A TNFRSF14 TNFRSF18 TNFRSF1A TNFRSF1B TNFRSF21 TNFRSF25 TNFRSF4 TNFRSF6B TNFRSF8 TNFRSF9 TNFSF10 TNFSF12 TNFSF14 TNFSF15 TNFSF18 TNIP2 TOP2A TOPORS TOX3 TP53 TP53AIP1 TP53BP2 TP53I3 TP53INP1 TP63 TP73 TPD52L1 TPT1 TRADD TRAF1 TRAF2 TRAF3 TRAF4 TRAF5 TRAF6 TRAF7 TRAP1 TRIAP1 TRIM13 TRIM2 TRIM24 TRIM32 TRIM35 TRIM39 TRIO TRPM2 TSC1 TSC22D3 TSPO TTPA TWIST1 TWIST2 TXN TXNDC12 TXNDC5 TXNIP TYRO3 UBA52 UBB UBC UBD UBE2B UBE2M UBE2V2 UBQLN1 UCN UCP2 UMODL1 UNC5B UNC5C UNG URI1 USP17L2 USP47 UTP11 VAV1 VAV2 VAV3 VCP VDAC2 VDR VEGFA VEGFB VHL VIL1 VIP VNN1 VPS4B VSTM2L WFS1 WNK3 WNT1 WNT10B WNT11 WNT16 WNT3A WNT4 WNT5A WNT7A WNT9A WRN WT1 WWOX XBP1 XDH XIAP XRCC2 YAP1 YBX3 YWHAB YWHAE YWHAG YWHAH YWHAQ YWHAZ ZBTB16 ZC3H12A ZC3H8 ZC3HC1 ZFAND6 ZFPM2 ZMAT3 ZMYND11 ZNF16 ZNF205 ZNF268 ZNF304 ZNF346 ZNF385A ZNF420 ZNF622 ZNF746 ZNF830 ZPR1 ZSWIM2

Column: MOL2-14-2203-s011.xlsx-goterm_gene-Unnamed_17
Genes (33): BMAL1 CALR CAV1 CDKN1A CDKN2A ECRG4 H2AX HMGA1 HMGA2 HRAS ID2 KAT6A MAGEA2 MAGEA2B MAP2K1 MAPK14 MAPKAPK5 NSMCE2 OPA1 PLA2R1 PML PRKCD PRMT6 SIRT1 SMC5 SMC6 SRF TBX2 TBX3 TERF2 TP53 ULK3 WNT16

Column: MOL2-14-2203-s011.xlsx-goterm_gene-Unnamed_18
Genes (104): ACD APEX1 ATM BRCA2 CNOT12 CTC1 DCLRE1A DCLRE1B DCLRE1C DKC1 DNA2 DOT1L ERCC1 ERCC4 FBXO4 FEN1 GAR1 H3-3A H3-3B H3-4 H3C1 H3C10 H3C11 H3C12 H3C2 H3C3 H3C4 H3C6 H3C7 H3C8 H4C1 H4C11 H4C12 H4C13 H4C14 H4C15 H4C16 H4C2 H4C3 H4C4 H4C5 H4C6 H4C8 H4C9 HSPA1A LIG1 MRE11 NBN NHP2 NOP10 NSMCE2 PARP3 PCNA PIF1 PINX1 POLA1 POLA2 POLD1 POLD2 POLD3 POLD4 POLE POLE2 POT1 PRIM1 PRIM2 PRKDC PTGES3 RAD50 RAD51 RAD51C RAD51D RFC1 RFC2 RFC3 RFC4 RFC5 RPA1 RPA2 RPA3 RTEL1 SLX1A SLX1B SLX4 SMC5 SMC6 SMG1 SMG6 SP100 STN1 TEP1 TERF1 TERF2 TERF2IP TERT TFIP11 TINF2 UPF1 WRAP53 WRN XRCC3 XRCC5 XRCC6 ZSCAN4

Column: MOL2-14-2203-s011.xlsx-goterm_gene-Unnamed_21
Genes (12): ATM ATR CDKN1A CDKN2A CHEK1 CHEK2 CTC1 MME PLA2R1 TERT TP53 WNT16

Column: MOL2-14-2203-s011.xlsx-goterm_gene-Unnamed_22
Genes (25): APC ATM AURKB BIRC5 BUB1 BUB1B BUB3 CENPF CSNK2A1 CSNK2A2 KLHL22 KNL1 MAD1L1 MAD2L1 MAD2L2 PLK1 PSMG2 SPDL1 TAOK1 TERF1 TEX14 TPR TTK ZNF207 ZW10

Column: MOL2-14-2203-s011.xlsx-goterm_gene-Unnamed_23
Genes (414): ABL1 ADA ADAM10 ADAM17 ADAM9 ADGRG3 AICDA AIF1 AIRE AKAP17A ANXA1 ANXA3 APBB1IP ATG5 ATM ATP11C ATP7A AXL AZI2 AZU1 B2M BAK1 BANK1 BATF BATF2 BATF3 BAX BCL11B BCL2 BCL3 BCL6 BLNK BMX BRAF BST2 BTK BTN3A1 CADM1 CAMK4 CARD11 CASP8 CBFB CCL19 CCL21 CCL3 CCL5 CCND3 CCR7 CD151 CD180 CD1C CD1D CD2 CD244 CD276 CD28 CD3D CD3E CD3G CD4 CD40 CD40LG CD6 CD7 CD74 CD79A CD79B CD80 CD86 CD8A CD8B CD93 CDH17 CDK6 CEBPB CEBPG CHD7 CHGA CHRNA4 CHRNB2 CIMAP2 CLCF1 CLEC4D CLEC4E CLEC7A CLU CMTM7 CORO1A CPLX2 CR2 CRTAM CRTC3 CSF1 CSF2 CTNNB1 CTPS1 CX3CL1 CX3CR1 CXADR CXCL8 CXCR2 CXCR5 CYP26B1 DCAF1 DCLRE1C DCSTAMP DDOST DHRS2 DLG1 DLL1 DLL4 DNAJA3 DOCK2 DOCK8 DPP4 EBI3 EDN1 EDN2 EGR1 EIF2AK4 ELF4 EOMES EP300 EPHB1 ERCC1 EXO1 EXOSC3 EXOSC6 F2RL1 FADD FAS FCER1G FKBP1A FKBP1B FLT3 FLT3LG FNIP1 FOXN1 FOXP1 FOXP3 FUT7 FYN FZD5 FZD7 FZD8 FZD9 GAPT GATA2 GATA3 GLI3 GPR183 HAVCR2 HDAC4 HDAC5 HDAC9 HELLS HHEX HLA-E HMGB1 HPRT1 HSH2D HSPD1 HYAL2 ICAM1 ICOSLG ID2 IFNA1 IFNA10 IFNA13 IFNA14 IFNA16 IFNA17 IFNA2 IFNA21 IFNA4 IFNA5 IFNA6 IFNA7 IFNA8 IFNAR1 IFNB1 IFNE IFNG IFNK IFNW1 IGBP1 IKZF1 IKZF3 IL10 IL11 IL12B IL13 IL15 IL18 IL18R1 IL2 IL21R IL23A IL2RB IL4 IL6 IL7 IL7R IMPDH1 IMPDH2 INS IRF1 IRF4 ITFG2 ITGA4 ITGAL ITGB1 ITGB2 ITK ITPKB JAG2 JAK3 JAML JMJD6 JUN KIF13B KIR3DS1 KIT KLF6 KLRC4-KLRK1 KLRF2 KLRK1 KMT2E LAT LAT2 LAX1 LBP LCK LCP1 LCP2 LEF1 LEP LEPR LFNG LGALS1 LIG4 LILRB1 LRRC8A LTBR LY6D LY9 LYL1 LYN MAFB MALT1 MEF2C MERTK MFNG MICA MICB MILR1 MLH1 MRGPRX2 MS4A1 MSH2 MSH6 MT1G MYH9 NBN NCK1 NCK2 NCR1 NCSTN NDRG1 NEDD4 NFAM1 NHEJ1 NKAP NKX2-3 NLRC3 NOTCH2 NR4A3 NTRK1 ONECUT1 P2RX7 PATZ1 PAX1 PI4K2A PIK3CD PIK3CG PIK3R1 PKNOX1 PLA2G2D PLA2G3 PLCG2 PLCL2 POLM POU1F1 POU2F2 PPBP PPP3CA PPP3CB PREX1 PRF1 PRG3 PRKCB PRKCD PRKCE PRKDC PRLR PSEN1 PSMB10 PTGER4 PTK2B PTPN2 PTPN22 PTPRC PYCARD PYDC1 RAB27A RAG1 RAG2 RASGRP1 RBPJ RC3H1 RC3H2 RELB RHOH RIPK2 RIPK3 RNF168 RNF8 RORA RORC RPL22 RPS6 RSAD2 RUNX2 S100A12 S100A13 SATB1 SBNO2 SELPLG SEMA4A SH2D1B SHH SKAP2 SLA2 SLAMF1 SLAMF6 SLAMF7 SLC11A1 SLC7A2 SMAD3 SNAP23 SNCA SNX27 SOX4 SP3 SPACA3 SPI1 SPN SRF STAT5B STAT6 STK11 STOML2 STXBP2 STXBP3 SWAP70 SYK TBK1 TBX21 TCF3 TCF7 TGFB1 TGFBR2 THEMIS TICAM1 TLR1 TLR3 TLR4 TLR7 TLR8 TNFRSF4 TNFSF14 TNFSF18 TNFSF4 TNFSF8 TNFSF9 TOLLIP TPD52 TRAF6 TREML2 TSC1 TUSC2 TXLNA TYRO3 TYROBP UBD ULBP1 ULBP2 ULBP3 UNC13D VAMP2 VAMP7 VAMP8 VAV1 VCAM1 WAS WNT1 WNT4 ZAP70 ZBTB1 ZFP36L1 ZFP36L2 ZFPM1 ZNF3 ZNF683

Column: MOL2-14-2203-s011.xlsx-goterm_gene-Unnamed_24
Genes (11): APC BECN1 CCNB1 CDC42 ECT2 KNSTRN NEK2 RACGAP1 RCC2 SIRT2 SPAG5

Column: MOL2-14-2203-s011.xlsx-goterm_gene-Unnamed_25
Genes (12): CENPA CENPC CENPE CENPF CENPH CENPT CENPW MIS12 NDC80 POGZ SMC2 SMC4

Column: MOL2-14-2203-s011.xlsx-goterm_gene-Unnamed_26
Genes (174): AHCTF1 AKAP8 AKAP8L AURKB AURKC B9D2 BECN1 BIRC5 BUB1 BUB1B BUB3 CCNB1 CDC14A CDC20 CDC23 CDCA5 CDCA8 CENPA CENPC CENPE CENPF CENPH CENPI CENPK CENPL CENPM CENPN CENPO CENPP CENPQ CENPT CENPU CEP55 CEP57 CEP57L1 CHAMP1 CHMP1A CHMP1B CHMP2A CHMP2B CHMP3 CHMP4A CHMP4B CHMP4C CHMP5 CHMP6 CHMP7 CKAP5 CLASP1 CLASP2 CLIP1 CUL3 DDX11 DIS3L2 DLGAP5 DSCC1 DSN1 ERCC6L ESCO1 ESPL1 FBXW7 HASPIN HDAC8 HORMAD1 HORMAD2 INCENP INO80 ITGB3BP KATNB1 KIF14 KIF18A KIF18B KIF22 KIF23 KIF25 KIF2A KIF2B KIF2C KIF4A KIF4B KIFC1 KLHL22 KNL1 KNSTRN KNTC1 KPNB1 LATS1 MAD1L1 MAD2L1 MAP10 MAPRE1 MAU2 MCMBP MIS12 MRE11 NAA50 NCAPD2 NCAPD3 NCAPG NCAPH NDC80 NDE1 NDEL1 NEK2 NIPBL NSL1 NUDC NUF2 NUP107 NUP133 NUP160 NUP37 NUP43 NUP85 NUP98 NUSAP1 PAFAH1B1 PDCD6IP PDS5A PDS5B PHB2 PHF13 PIBF1 PINX1 PLK1 PMF1 POGZ PPP1CC PPP2R1A PRC1 PSRC1 RAB11A RACGAP1 RAD21 RAD51C RANBP2 RANGAP1 RB1 RCC2 REC8 RPS27 RRS1 SEC13 SEH1L SGO1 SGO2 SKA1 SKA2 SMC1A SMC1B SMC2 SMC3 SMC4 SPAG5 SPC24 SPC25 SPDL1 STAG1 STAG2 STRA8 TAOK1 TENT4A TEX14 TOP2A TOP2B TTN VPS4A VPS4B WAPL XPO1 ZNF207 ZW10 ZWILCH ZWINT

Column: MOL2-14-2203-s011.xlsx-goterm_gene-Unnamed_27
Genes (292): AAMP ACKR3 ACVR1 ACVRL1 ADAM15 ADAM8 ADGRA2 ADGRG1 ADIPOR2 ADM2 AGGF1 AIMP1 ANG ANGPT1 ANGPT2 ANGPT4 ANGPTL3 ANGPTL4 ANGPTL6 ANPEP ANXA2 APOD APOLD1 ARHGAP22 ARHGAP24 ATP5F1B ATP5IF1 B4GALT1 BAK1 BAX BCAS3 BMP4 BMPER C1GALT1 CALCRL CAV1 CCBE1 CCL2 CCN1 CCN2 CD34 CDC42 CDH13 CEACAM1 CIB1 CLIC4 COL15A1 COL18A1 COL4A1 COL4A2 COL8A1 COL8A2 CRIPTO CSPG4 CTNNB1 CX3CL1 CXCL17 CXCL8 CXCR3 CYP1B1 DAB2IP DLL1 DLL4 E2F7 E2F8 ECM1 ECSCR EDN1 EDNRA EFNA1 EFNB2 EGF EGFL7 EGR3 EIF2AK3 ELK3 ENG ENPEP EPAS1 EPGN EPHA1 EPHA2 EPHB1 EPHB2 EPHB3 EPHB4 ERAP1 EREG ESM1 ETS1 FAP FGF1 FGF10 FGF18 FGF2 FGF6 FGF8 FGF9 FGFR1 FGFR2 FLT1 FLT4 FMNL3 FN1 FOXC2 FZD5 FZD8 GBX2 GDF2 GJA5 GNA13 GPI GPLD1 GPR4 GPX1 GREM1 HAND1 HAND2 HEY1 HIF1A HIF3A HMOX1 HOXA3 HOXA7 HOXB13 HOXB3 HPSE HRG HS6ST1 HSPG2 HTATIP2 ID1 IL18 ITGA5 ITGAV ITGB1 ITGB1BP1 ITGB3 JAG1 JAM3 JMJD6 JUN KDR KLF5 KRIT1 LAMA5 LEF1 LEP LEPR LOXL2 LRP5 MAPK14 MCAM MED1 MEIS1 MEOX2 MFGE8 MMP14 MMP19 MMP2 MMRN2 MYDGF MYH9 NAA15 NDNF NFATC4 NOS3 NOTCH1 NOTCH3 NOTCH4 NOX1 NOX5 NR4A1 NRARP NRCAM NRP1 NRP2 NRXN1 NRXN3 NUCLEOLIN NUS1 OTULIN OVOL2 PARVA PDCD10 PDCD6 PDCL3 PDE3B PDGFA PDGFRA PDGFRB PGF PIK3CA PIK3CB PIK3CG PIK3R6 PITX2 PKNOX1 PLAU PLCD1 PLCD3 PLXDC1 PLXND1 PNPLA6 POFUT1 PRCP PRKCA PRKD1 PRKD2 PRKX PROK1 PROK2 PTEN PTGS2 PTK2 PTK2B PTPRB RAMP1 RAMP2 RAPGEF3 RASIP1 RBM15 RBPJ RHOB RNF213 ROBO1 ROBO4 RORA RSPO3 S100A7 S1PR1 SAT1 SCG2 SEMA3E SEMA4A SEMA5A SERPINE1 SETD2 SFRP2 SH2D2A SHB SHC1 SHH SIRT1 SLC12A6 SLIT2 SOX17 SOX18 SPI1 SRF SRPK2 SRPX2 STAB2 STK4 SYK TAL1 TBX1 TBX20 TBX4 TCF21 TEK TGFB2 TGFBI TGFBR1 TGFBR2 THBS1 THSD7A THY1 TIE1 TMEM100 TMPRSS6 TNFAIP2 TNFRSF12A TNFSF12 TSPAN12 TYMP UBP1 UNC5B VASH1 VAV2 VAV3 VEGFA VEGFB VEGFC VEGFD VEZF1 WARS1 WASF2 WNT7A XBP1 ZC3H12A ZNF304

Column: MOL2-14-2203-s011.xlsx-goterm_gene-Unnamed_28
Genes (184): ACTB ACTG1 ACTN1 ACTN2 ACTN3 ACTN4 AFDN AJUBA AMOT ANG ANK2 APC ARHGAP6 ARHGEF7 ARL2 BCL2 CADM1 CADM2 CADM3 CAMSAP3 CCM2 CD151 CD9 CDC42 CDH1 CDH10 CDH11 CDH12 CDH13 CDH15 CDH17 CDH18 CDH2 CDH24 CDH3 CDH4 CDH5 CDH6 CDH7 CDH8 CDH9 CLDN1 CLDN19 CLDN3 CLDN5 CLDN6 CLDN9 CNTNAP1 COL17A1 CRB3 CSF1R CSK CTNNA1 CTNNB1 CTNND1 CTTN CXADR DLC1 DLG1 DLG5 DSG1 DSG2 DSP DST ECT2 EPB41L3 F11R FBF1 FBLIM1 FERMT2 FLCN FLNA FLNC FN1 FRMPD2 FSCN1 GJA1 GJA4 GJA5 GJB1 GJB2 GJC1 GJD3 GNPAT GRHL2 HDAC7 HEG1 HIPK1 HNF4A ILK ITGA2 ITGA5 ITGA6 ITGB1 ITGB3 ITGB4 JUP KIFC3 KRT14 KRT5 LAMA3 LAMA5 LAMB3 LAMC1 LAMC2 LIM2 LIMS1 LIMS2 LSR MARVELD2 MARVELD3 MICALL2 MPP7 MTDH MYADM NECTIN1 NECTIN2 NECTIN3 NECTIN4 NF2 NFASC NLGN2 NLGN4X NUMB NUMBL OCLN PALS1 PARD3 PARD6A PARD6B PARD6G PATJ PDPK1 PERP PIP5K1A PIP5K1C PKN2 PKP2 PKP3 PKP4 PLEC PLEKHA7 PRKCA PRKCI PTK2B PTPRK PTPRO PVR RAB13 RAB8B RAC1 RAMP2 RCC2 RHOA RHOC RHOD SMAD3 SMAD7 SNAI2 SORBS1 SRC SRF STRN TAOK2 TBCD TESK2 TGFB1 TGFB2 TGFB3 THY1 TJP1 TLN1 TLN2 TNS1 TRIP6 TRPV4 UGT8 VASP VCL VMP1 WHAMM WNT11 XIRP2 ZNF703

Column: MOL2-14-2203-s011.xlsx-goterm_gene-Unnamed_29
Genes (109): AHCTF1 AURKB B9D2 BIRC5 BUB1 BUB1B BUB3 CDC20 CDCA5 CDCA8 CENPA CENPC CENPE CENPF CENPH CENPI CENPK CENPL CENPM CENPN CENPO CENPP CENPQ CENPT CENPU CKAP5 CLASP1 CLASP2 CLIP1 DDX11 DSCC1 DSN1 ERCC6L ESCO1 FBXW7 HASPIN HDAC8 HORMAD1 HORMAD2 INCENP ITGB3BP KIF18A KIF22 KIF2A KIF2B KIF2C KNL1 KNTC1 MAD1L1 MAD2L1 MAPRE1 MAU2 MCMBP MIS12 MRE11 NAA50 NDC80 NDE1 NDEL1 NIPBL NSL1 NUDC NUF2 NUP107 NUP133 NUP160 NUP37 NUP43 NUP85 NUP98 PAFAH1B1 PDS5A PDS5B PHB2 PLK1 PMF1 POGZ PPP1CC PPP2R1A RAD21 RAD51C RANBP2 RANGAP1 RB1 RCC2 REC8 RPS27 SEC13 SEH1L SGO1 SGO2 SKA1 SKA2 SMC1A SMC1B SMC3 SPC24 SPC25 SPDL1 STAG1 STAG2 STRA8 TAOK1 TENT4A WAPL XPO1 ZW10 ZWILCH ZWINT

Column: MOL2-14-2203-s011.xlsx-goterm_gene-Unnamed_30
Genes (20): BORA CCSAP CHMP1A CHMP1B CHMP2A CHMP2B CHMP3 CHMP4B CHMP4C CHMP5 PARP3 PDCD6IP PKD1 PLK1 PSRC1 RNF4 SENP6 TPR TPX2 VPS4B
